Paper: PMC8688884 (part 2 of 2)
Source: Rummagene, which extracts columns of genes from supplementary tables. Genes are given as human symbols even where the study used another organism, and not in the table's order.

Column: mmc4.xlsx-OPC_NFO-TABLE_S1F-_OPC_NFO_AND_TP_GLIOMA_COMMON_GENES
Caption: Supplementary data 4
Genes (328): ABLIM1, ADAMTSL2, NTSR1, GAD2, SAMD14, CHD3, TIAM1, LSM11, TNR, SLIT1, GDF10, CORT, SLC6A7, GREM2, GRM1, SP9, PIP4K2B, VSNL1, SYT13, CNTN5, SCRT1, DUSP9, ATP2B1, ARK2C, CAMK1D, GRIP2, HTR2C, RPH3A, PCDH19, SLC39A10, RNF43, DYSF, BSN, TGFA, CNIH2, STAC2, CDHR1, WFDC1, HECW1, PDE1A, CPNE7, SNCA, ACTN2, PCDHA12, PSD, CGREF1, MAPK11, PPFIA3, TRIM46, NPPC, SS18L1, SPOCK2, PLLP, RAB11FIP4, NRG3, CAMK4, SHANK2, FOXP1, SLC22A8, GRM2, KCNS2, CRHBP, RPS6KA2, SLC6A15, VWC2L, RAB3C, YWHAG, GPR12, SH2D5, ATXN7L3, FAM131C, PPM1E, EPCAM, OSBP2, MAL2, ANKRD34A, KLHL1, SPHKAP, CRYM, MAPT, CBLN4, SOBP, DNAJC6, CCDC136, LIN7B, WNT9A, TRHDE, SYT1, SERPINI1, VGF, LHFPL5, JPH4, NECAB3, ARX, TMCC2, SLC22A17, SLC25A22, SEMA3C, ABCC8, IQSEC3, CLSTN2, PPFIA2, SHANK3, SUSD4, DPYSL2, SNPH, YBX2, MICAL2, TRNP1, NDST3, LDB2, CAMK2N2, NDRG4, SULT4A1, CRHR1, GALNT18, GFRA1, KIF21A, NTNG2, AKT3, HS3ST5, SYNGR3, KIFC2, NAPB, PRICKLE1, KIF1A, TENM2, MPPED1, SNAP25, EVI5L, NRGN, NRXN3, GABRA1, YWHAH, RNF144A, GPR155, KCNJ4, PALM, SYT5, CACNG2, CNKSR2, SCN1A, BEGAIN, EHD3, SDK2, AMER3, CHRM4, GALNT9, XKR7, MAGEL2, MYH10, SIDT1, IGSF9B, CBLN1, RGS4, GPRIN1, SHANK1, EFNA3, APC, CABP1, TBR1, SYP, PROKR2, EFHD1, GARNL3, ICAM5, WSCD2, LYPD6B, CTXN2, FBXW7, SYNDIG1L, ISLR2, B3GALT2, ARHGDIG, EMX1, IGF1, RNF157, HTR7, TEK, CFAP44, SEMA3D, HCN1, CDC42EP2, YWHAZ, PHACTR3, NINJ2, SRGAP3, L1CAM, BHLHE22, PCP4L1, MAST1, SUSD5, CHRNB2, RAB6B, ENC1, EFNA5, CHD5, SPINT2, GABRA5, NPY1R, FABP3, ARPP21, SPOCK1, CORO2A, ABLIM2, RGS12, CELF3, RGS11, KCNV1, ADARB1, NEFL, CPLX1, CARTPT, ATP2B2, AGAP3, NEDD4L, PNOC, FBXL19, ELMOD1, CELF2, PTGDS, PPP1R13B, VIP, CLIC5, GOLGA7B, FEZF2, PLEKHB1, SYT3, STK32C, COCH, SYN3, SMPD3, S100A1, CYRIA, GRK3, SLC17A6, PLXNA1, PACSIN1, GRP, CPLX2, SLC24A2, CRTAC1, KCNQ5, SST, KCNT1, GJD2, MCTP1, MRAP2, RASGEF1A, MAPKBP1, CRH, KCNH3, FA2H, ASPHD1, PRKAR1B, KCNK4, RELN, EFR3B, RIMS4, CDH8, CYP4X1, RAB3B, SLC6A17, GNG2, RUSC1, ENO2, PPP1R1B, SEMA7A, ADCY1, HS6ST3, RTN4, HPCA, TRIM2, VWA5B2, PLXNA2, CCK, SLC12A5, STEAP2, STXBP1, SLC1A1, CALB1, VSTM2L, LMO3, STX1A, CDK5R2, SLC32A1, CALN1, DLG4, ADCYAP1, SYNPO, ABLIM3, EMX2, NEUROD2, PPP3CB, SNCB, MCF2L, ELFN2, ARF3, SEMA4A, ACSL4, SIGIRR, SOX7, HIVEP2, PGM2L1, BAIAP3, DEAF1, AJAP1, HRH3, KNDC1, VAMP2, FAM163B, SEZ6L2, GPR88, SLC17A7, MRTFB, CHGB, AFF3, TMEM151A, RASGEF1C, IPCEF1, RAPGEFL1, PRMT8, WDR47, GLRA2, SRRM4, MAPK3, ERBB3, GPR22

Column: mmc4.xlsx-OPC_NFO-Unnamed_6
Caption: Supplementary data 4
Genes (166): IGFBP7, LAMB2, BUB1B, DTL, NDC80, RTKN2, ATAD2, ARAP3, KCNJ8, WWTR1, CDC20, NFE2L2, TM4SF1, RAD51, KLHDC8A, RBP1, TACC3, UBE2C, PPIC, LEF1, CTSW, FXYD5, POLD3, CDCA2, OSMR, ST8SIA4, KDR, TMEM123, CSRP2, MIF4GD, H3-3A, E2F7, ZIC1, MCM6, KIF18B, PGF, FKBP10, EBF1, ANGPT2, DOCK6, PDE5A, ZWINT, CCNB1, CYYR1, NT5E, PDLIM7, LXN, DCPS, TMBIM4, SHCBP1, TRIOBP, MELK, GCNT2, LAMA5, NIBAN1, FOXJ1, WNT5A, GINS2, CCNB2, FLNA, MAD2L1, TES, CDCA8, ACVRL1, RBL1, RAD51AP1, COL4A2, UHRF1, GBP3, PLK1, PXDN, CD93, TMEM176A, SPC25, PLAT, FAM111A, ESAM, LMO2, IL2RG, MKI67, TBXA2R, KIF11, GPR84, SCRG1, CDCA3, SNTB1, PON2, LAPTM4B, GIMAP4, FOXM1, TIMELESS, MMP2, LAMB1, ITGA4, NOD1, ADGRL4, TAX1BP3, C1QL1, DONSON, PALMD, FRMD8, LIMA1, MECOM, METRN, PDGFRB, STAP2, NCAPD2, DYNC2I2, CDH5, COXFA4L2, SLC40A1, GINS1, NCAPH, ITGA1, CENPE, ANXA2, KIRREL1, TTC23, ANXA1, NUSAP1, YAP1, AURKB, SEMA3F, FBXO8, BRCA1, CD34, BCL6B, ENG, GSAP, ASPN, S100A10, COX4I2, APLN, MYO1B, CD40, SPAG5, GJC1, TK1, RFLNB, GPR4, FLT4, CDCA5, FN1, DLGAP5, PAFAH2, RAI14, PCDH12, ETS1, TXNDC12, MCM5, KIF15, TMPO, SDF2L1, ITGA5, TOP2A, DNAI4, PIK3R6, LIMD1, PLK4, CEBPD, MCM2, SOCS2, RRM2, DOK5, HMCN1, MCM4

Column: mmc4.xlsx-OPC_MO-TABLE_S1G-_OPC_MO_AND_TP_GLIOMA_COMMON_GENES
Caption: Supplementary data 4
Genes (39): RBM11, OMG, KCNK1, SSTR1, SORT1, NCALD, CACNA2D1, TMEM179, GRIN3A, GRIA2, ANLN, CRLF1, CNTN1, NPTX2, GPRC5B, LRRTM4, FADS6, LINGO3, EPHA4, CYTH1, KCNIP3, CNTN2, ADAMTSL3, GAS7, CMTM4, SLITRK1, LRRTM3, CHRNA4, CNTN4, NECAB2, PALM2AKAP2, SV2A, SORCS3, SGCD, MAPK8IP1, DSCAML1, EDIL3, AGTPBP1, PTPRN

Column: mmc4.xlsx-OPC_MO-Unnamed_6
Caption: Supplementary data 4
Genes (28): NCAPG, DEK, RFC3, SYNE2, PRR11, FANCD2, MBOAT1, SERINC2, LMCD1, VCAN, SRI, CP, MYBL2, SLC35F2, NUP107, TSPAN6, CDC45, REPIN1, FANCA, CEP152, EXOSC8, CENPW, TMEM255A, SPSB4, TNFAIP6, CHEK1, EGFLAM, GSX1

Column: mmc4.xlsx-NFO_MO-TABLE_S1H-_NFO_MO_AND_TP_GLIOMA_COMMON_GENES
Caption: Supplementary data 4
Genes (182): RTN2, CACNA2D2, SLC5A5, PNMA3, INF2, CASKIN1, AKAP5, TACR3, ARNT2, OGN, RYR2, HAPLN2, SSBP3, TAFA2, KCNMB2, S1PR5, APLP1, CMAS, BEX4, RAI2, PLCB1, PDZD2, ASPA, SLC7A14, EPHA5, SPRN, MAPK10, ENHO, YPEL2, PRKAR2B, PIP5KL1, SERTAD4, TRAPPC6B, PLCB4, PTPRK, TMEM200A, WNT7B, MEF2A, PARM1, NBL1, PRKAA2, AK5, SLC12A2, LRRC24, PCP4, TMEM63C, TMEM278, ADGRA1, NAPG, STXBP5, TPPP, GJC2, CHRM1, TSPYL5, CACNA1E, PCDH8, SH3GL3, REM2, SMAD7, KCNK3, ST6GAL2, NMNAT2, SYT16, RIMBP2, PAQR9, SAMD12, SHISA7, TMEM35A, MYO1D, SLC8A2, TRPC5, BRINP2, SH3GL2, CDK5R1, KRT222, MOBP, RPS6KA6, SHOC2, PNMA8A, PRRG3, ARHGEF17, DGKH, DEGS2, GABRA3, KCNJ11, FAT4, KCNK10, SORBS2, NIPA1, BTBD16, SLC22A6, CALB2, MAP3K9, NOVA2, GALNT14, PPP1R14A, RGS7BP, SLC9A5, PPP1R16B, GPRASP1, SLC2A3, ACHE, PHACTR2, TESK2, RAB33A, TCEAL6, CADM2, MAP6D1, FBLL1, OPRL1, BCAS1, GRM8, CAMK1G, SCN3B, PLPP2, SYNDIG1, HHIP, TCF20, KCTD16, GPRASP2, ABCG4, PTPRM, PITPNM1, USP27X, MAPK8IP2, FAM178B, HERC3, CSRNP3, PEX5L, NALF1, SLC45A3, PHYHIPL, CHML, LDHD, CLVS2, SGSM2, KBTBD7, PRR18, FOXP2, SGIP1, ANO4, STRIP2, SHC3, PIP4K2A, MMP17, SEMA4D, BIN1, CDH22, CHRD, SYT11, LMTK3, STOML1, LRFN5, CCBE1, GSTO2, FAM149A, RBP4, DPP10, PRRT3, SLC48A1, PTPRU, NELL2, GFRA2, VSTM2A, HMGCLL1, LGI2, PCDH7, TTC3, OLFM3, ZCCHC12, SLC6A13, EGR4, CNRIP1, GABRB2, SCUBE1, PTPDC1, UBE2QL1, ARHGEF4, B4GALNT4, DNAJC27, HR, GDAP1

Column: mmc4.xlsx-NFO_MO-Unnamed_6
Caption: Supplementary data 4
Genes (83): FYB1, TNFRSF10B, CASP7, SLC4A2, HLX, TGFBR2, RRAS2, TRIP10, MIDN, IGFBP4, CLIC4, IL13RA1, STEAP3, HYAL2, DDX11, SYCE2, H1-2, CTPS2, CPM, TIMP1, NMI, REXO2, ASCL1, CRTAP, TEAD3, RNF122, TRIP6, SPARC, RAB13, ITPRIP, RNF180, UNG, ACTA2, IQGAP2, ANGPTL2, SQOR, SOX11, MFNG, DDIT4, CXCR4, STIL, MSX1, PLEKHG2, COL1A1, WLS, COL5A2, COL5A1, PTP4A3, SNX33, RIPK1, DOCK11, NRP2, LAP3, LCK, EMILIN1, CCN2, CTSK, F11R, GLIPR2, GRAP, SACK1D, DAB2, COL6A1, ARPC1B, SNAPIN, TIFA, MYCL, E2F1, SLC27A3, NANP, PTGFRN, GOLIM4, HAPLN3, COL4A1, COL18A1, RND2, TGFB1I1, LHFPL2, COL1A2, PDLIM2, IL10RB, TCTN2, LYPLA1

Column: mmc4.xlsx-OPC_NFO_MO-TABLE_S1I-_OPC_NFO_MO_AND_TP_GLIOMA_COMMON_GENES
Caption: Supplementary data 4
Genes (179): PRKCQ, CELSR3, PRRT2, RELL2, PENK, APBA1, EGFL7, FBXO41, FRMPD4, CPNE5, RXFP1, SNAP91, OSBPL1A, TTC9B, MAG, PDZD4, EPHA7, RTBDN, CLDN11, CIDEA, ACTA1, STMN3, NPY, PCDHA5, LMO7, CELF4, USP43, EEIG1, TRIM67, IDS, SYT7, OLFM1, PRDM8, NEUROD6, PRKAG2, DBNDD2, HS3ST2, LGI1, NPTXR, PLEKHA1, FAM171A2, CCDC85A, CELF6, N4BP3, PANX2, SSTR2, SEMA3G, PRKCE, GPR26, ATP1A3, CARMIL2, KCNJ9, INA, ATP1B1, HCN4, MMD, FBXL2, DLX1, UNC13C, KCNIP4, EVL, DLG2, RBM24, ATL1, HIP1R, GRIN1, SSTR4, GIPR, GRIN2B, YPEL1, ERC2, MN1, GABRG2, TRIM37, TCERG1L, KCNK9, ST18, FGF13, RTN4R, UNC13A, ACTL6B, GNG8, PAK6, SYT4, SERP2, CACNA1I, NET1, GUCY1B1, ATP6V0A1, TIAM2, NEGR1, HSPA12A, RASGRF2, GRM7, CPNE6, NELL1, MEF2C, JAG2, PPFIA4, CELF5, EFNB3, EPHA8, BASP1, RPRML, TMEM59L, CACNA1H, PPP1R1A, SYNPR, SLC13A4, PLCXD3, FKBP1B, TMEM150C, TMEM130, PITPNM3, SH2D3C, GALNTL6, SV2B, KIF5C, CAMTA1, TACC2, ANXA3, KCNH1, MAPK8, GPR27, MAPK15, TUBG2, CALM1, RSPO2, PTGER3, CNTNAP4, PCSK6, CDKL2, RHOV, PKP4, RIMS3, CHRM3, RGS8, MTUS2, CACNA1B, FXYD7, LHX6, FAM81A, NOS1, GDA, CAMKV, DOC2A, GNAL, RTN4RL2, CDH9, FOXQ1, CACNG3, RIPOR2, AKAP6, TPD52, BEX1, PACS2, UNC5D, ELAVL2, CNTN3, TCEAL7, PLCXD2, FILIP1, NECAB1, RHBDL1, KLHL2, SPRYD3, CAMK2B, DKK3, VSTM2B, DCLK3, KCNS1, PDE2A, CDKL1, PITPNM2, GAL3ST1, PCDHA6, SPAG6, DOC2B, NRIP3

Column: mmc4.xlsx-OPC_NFO_MO-Unnamed_6
Caption: Supplementary data 4
Genes (108): CCDC102A, NNMT, NID1, SRGN, SPC24, TMEM255B, ASF1B, KIF23, PROCR, CDKN1A, UACA, SLPI, ASPM, PIMREG, CENPM, RND3, BST2, TTK, FXYD2, EMCN, TPX2, KIF20A, EPHB4, VCL, LAMA4, PRDM1, PCDH18, CDKN3, FSTL1, DKKL1, RAD18, PRIM1, LPL, TMEM51, HAS3, CCNA2, HELLS, NUF2, ROBO4, CDC25C, SLC16A1, GJA4, CTHRC1, CISH, KIFC1, TIMP4, CKAP2L, NEK2, ENPEP, HSPB1, CIMAP1B, COL3A1, PLTP, ECM2, S100A6, RCN3, RBMS1, TEAD2, PTTG1, NFKBIA, MCM3, ARHGAP11A, BIRC5, PECAM1, ESCO2, EXOC3L1, TLE6, TRIP13, MDK, MXD3, TBX2, IGSF9, FMOD, NRP1, SLCO2A1, CENPF, SLC16A4, ECT2, RAB31, SLC43A3, TCF19, CAPG, BUB1, AJUBA, PRC1, CD248, LUM, PTMS, CDCA7, SLC39A8, RHOJ, FAM234A, KIF2C, EVA1B, ARHGAP18, TROAP, SINHCAF, SLC38A5, NES, ARHGEF19, TMEM158, CAVIN1, GEM, LRRN1, NID2, MYL9, RBPMS, RACGAP1

Column: mmc4.xlsx-Astro_OPC-TABLE_S1J-_ASTROCYTE_OPC_AND_TP_GLIOMA_COMMON_GENES
Caption: Supplementary data 4
Genes (9): MAP1LC3A, LIMCH1, GNG3, DAAM2, ACOT7, NSG2, FGFR2, GNG7, PAQR8

Column: mmc4.xlsx-Astro_OPC-Unnamed_6
Caption: Supplementary data 4
Genes (21): ADAM9, TMEM106C, EEF1A1, RPS19, TRIB2, TUBB, EEF1G, PRSS23, BCL2L12, TMSB15A, RPS6, PPIB, RPS3A, SLC12A4, PHLDA1, NUDT1, RPS14, BCHE, NPFF, RPL41, ABHD3

Column: mmc4.xlsx-Astro_NFO-TABLE_S1K-_ASTROCYTE_NFO_AND_TP_GLIOMA_COMMON_GENES
Caption: Supplementary data 4
Genes (35): HSD11B1, FXYD1, TSPAN7, NDRG2, DRP2, FRAS1, HHIPL1, GABRG1, OAT, SLC1A2, DAGLA, ACSBG1, GABRB1, FRMPD1, ADHFE1, DGKB, RASL11B, IDI1, RTN3, MVD, ASPG, RGS20, LGI4, PRODH, RND1, ALDOC, AMPD2, HMGCR, NTM, SLC39A12, CLDN10, GABBR1, GJB6, GRIN2C, TCEAL5

Column: mmc4.xlsx-Astro_NFO-Unnamed_6
Caption: Supplementary data 4
Genes (32): CARHSP1, KIF18A, SMO, FZD2, PALLD, MEST, OLFML1, CLIC1, LPP, STK17B, COMMD6, BOC, TNFRSF19, ZFP36L2, RFX4, CHSY1, NHSL1, EVC, TGFB2, SNCAIP, SH3PXD2B, LCAT, MMP14, DDR2, NME7, TULP3, TSKU, POU3F2, SCARA3, PHKG1, VCAM1, UPP1

Column: mmc4.xlsx-Astro_MO-TABLE_S1L-_ASTROCYTE_MO_AND_TP_GLIOMA_COMMON_GENES
Caption: Supplementary data 4
Genes (12): STMN4, MED12L, ABR, TNRC6B, FASN, NRXN1, AKAP9, CSGALNACT1, FAM184A, PCDH9, ZC3H13, ZDHHC21

Column: mmc4.xlsx-Astro_MO-Unnamed_6
Caption: Supplementary data 4
Genes (21): DDB2, GLB1L, CCDC138, SDCBP, BANF1, PDGFC, RBM3, SMC5, IKBIP, PTPRZ1, SPAG1, SLC39A14, TEX9, CBLB, VEGFA, SP5, TANK, HEY1, SOX2, TIMCC, PLOD2

Column: mmc4.xlsx-Mirco_NFO-TABLE_S1M-_MICROGLIA_NFO_AND_TP_GLIOMA_COMMON_GENES
Caption: Supplementary data 4
Genes (8): SH3PXD2A, ADAMTS16, PLD3, ABCA9, HSPB3, LRRK1, DGKZ, RGS14

Column: mmc4.xlsx-Mirco_NFO-Unnamed_6
Caption: Supplementary data 4
Genes (68): LCP1, AIF1, CEBPB, FCER1G, UCP2, ATF3, ITGB2, LRP5, RAC2, CD180, CTSC, TMEM179B, CLEC2D, PLEK, PSMB8, CD53, AIM2, TBXAS1, ARHGAP25, CCR1, DHRS3, UNC93B1, CD300LF, FCGR2B, ARHGAP30, CCR5, LAPTM5, B4GALT1, VAMP8, TXNIP, ARHGEF6, CXCL16, CD86, PIK3AP1, TLR2, SLC7A7, ZC3H12A, NCF1, EDEM2, LY86, SHKBP1, CD74, VASP, CTSZ, CCRL2, FERMT3, CYBA, NCKAP1L, LCP2, TYROBP, CLN5, LST1, HFE, CD37, HK3, PLOD3, LGALS3BP, FHL3, NPL, GPSM3, SCAMP2, CMKLR1, PTGS1, NFAM1, MYO1F, IL10RA, IFNGR1, GAL3ST4

Column: mmc4.xlsx-Astro_OPC_NFO-TABLE_S1N-_ASTROCYTE_OPC_NFO_AND_TP_GLIOMA_COMMON_GENES
Caption: Supplementary data 4
Genes (37): STMN2, ADRA2A, NR4A2, SFRP2, GABBR2, PLK2, NR4A1, ANK2, WWC1, RASGRP1, FGFR3, STMN1, ST6GALNAC5, TRPM3, ENPP2, KCNC4, TUBB2A, AIFM3, RORB, AK7, NTSR2, ABCB9, ACTR3B, THY1, SFRP1, SLC30A10, MLLT11, PLA2G3, SLC13A3, NWD1, CHST1, CCDC3, MYRIP, VIT, PCSK9, BCL11A, SLC25A18

Column: mmc4.xlsx-Astro_OPC_NFO-Unnamed_6
Caption: Supplementary data 4
Genes (26): PDPN, PAPSS2, EGFR, CD9, VKORC1, YBX1, A2M, SOX9, OLFML2A, CCDC80, CKS1B, ERBB2, PSRC1, SLC35B2, FREM2, FJX1, SIX5, TUBA1A, B2M, IGF2BP3, NOTCH3, FABP7, RGMA, DBI, ID4, SERPINH1

Column: mmc4.xlsx-Micro_NFO_MO-TABLE_S1O-_MICROGLIA_NFO_MO_AND_TP_GLIOMA_COMMON_GENES
Caption: Supplementary data 4
Genes (8): MYLIP, SIRPA, MLXIPL, KCNK12, ARL5C, FMNL1, PLCL2, PRKCD

Column: mmc4.xlsx-Micro_NFO_MO-Unnamed_6
Caption: Supplementary data 4
Genes (39): GPR34, TGIF2, LSP1, C5AR1, MSH5, TNFRSF1B, MAFB, NINJ1, PTPRC, RIN3, HCLS1, STAB1, SLC15A3, ARHGDIB, PARVG, RGS19, LYN, CD14, UMPS, HCK, ITGB5, GSDMD, CASP1, CDK6, ADAP2, SH2B2, BMF, TGFB1, HPGDS, CD33, LRRC25, NEK6, EMP3, F13A1, SLC37A2, PTPN6, CYTH4, C3AR1, NPC2

Column: mmc4.xlsx-Astro_MO_NFO-TABLE_S1P-_ASTROCYTE_NFO_MO_AND_TP_GLIOMA_COMMON_GENES
Caption: Supplementary data 4
Genes (27): KALRN, CAP2, RGS7, GABRA4, FOSB, PCDHGC5, DCLK1, LRTM2, GCNT4, CAMK2G, MRAS, RANBP3L, FBLN2, DIO2, NR3C2, ADCY2, FAM13C, SLC13A5, ACSL6, PLCH1, SLC7A10, ARHGAP21, FNDC5, P2RX6, SLC1A4, GRM5, CNP

Column: mmc4.xlsx-Astro_MO_NFO-Unnamed_6
Caption: Supplementary data 4
Genes (19): LOXL1, CNN2, CD151, CROT, RARRES1, RDH5, FAM20A, MTMR11, TMEM218, CNN3, LTBP1, IGFBP2, EFNA4, IL17RD, CPXM1, POU3F4, IGDCC4, PABPC1, DZIP1L

Column: mmc4.xlsx-Astro_OPC_NFO_MO-TABLE_S1Q-_ASTROCYTE_OPC_NFO_MO_AND_TP_GLIOMA_COMMON_GENES
Caption: Supplementary data 4
Genes (15): CAMKK2, GRM3, PFKP, PDYN, CCNA1, CNTNAP2, SYBU, SORCS2, PAQR6, MYT1L, NEFM, NGEF, PDE1B, ATP1A2, ARHGAP26

Column: mmc4.xlsx-Astro_OPC_NFO_MO-Unnamed_6
Caption: Supplementary data 4
Genes (27): CELSR1, IGFBP5, ETV4, TNFAIP8, S100A16, MCC, ENKUR, TEKT1, PIPOX, CD44, CKS2, MFGE8, PTX3, LIPG, GAS1, EEPD1, NMB, ID3, IL1RAP, GLI2, TNC, NOTCH2, ID1, ZMYND10, ITGA7, DNALI1, TEAD1

Column: mmc4.xlsx-Micro_OPC_NFO-TABLE_S1R-_MICROGLIA_OPC_NFO_AND_TP_GLIOMA_COMMON_GENES
Caption: Supplementary data 4
Genes (8): TUBA4A, GABRD, RTN4RL1, SLC30A3, EGR3, CLN8, CDS1, CAPN3

Column: mmc4.xlsx-Micro_OPC_NFO-Unnamed_6
Caption: Supplementary data 4
Genes (13): APOC1, TGIF1, OLFML3, LEFTY2, RNASE4, IFITM2, SLC2A5, TREM2, TNFAIP3, TUBB6, CTSS, TRIM47, HEXB

Column: mmc4.xlsx-Micro_OPC-Unnamed_6
Caption: Supplementary data 4
Genes (12): E2F2, HEXA, GNGT2, TNFRSF1A, TCN2, IER5, STXBP2, CLN3, ALOX5AP, HMOX1, CDCA4, LAG3

Column: mmc4.xlsx-Micro_MO-Unnamed_6
Caption: Supplementary data 4
Genes (10): DOK3, GNS, CD164, CMTM6, GNPDA1, TGFBR1, MOV10, PLOD1, FRRS1, FKBP5

Column: mmc4.xlsx-Micro_OPC_NFO_MO-Unnamed_6
Caption: Supplementary data 4
Genes (7): SAT1, IFITM3, IFNGR2, LFNG, CXCL10, FBLIM1, C1QB

Column: mmc4.xlsx-Astro_OPC_MO-Unnamed_6
Caption: Supplementary data 4
Genes (7): SMC4, CALCRL, RSU1, MCM7, TRAF4, RPL5, HMGN1

Column: mmc5.xlsx-Astrocyte-TABLE_S2A-_ASTROCYTE_AND_TR_GLIOMA_COMMON_GENES
Caption: Supplementary data 5
Genes (14): SIX3, PLN, PLA2G5, ALPK1, SFXN2, TCTN3, DMP1, ETAA1, ALPK3, SLC44A3, EGF, STK38L, PHKA1, DDO

Column: mmc5.xlsx-Astrocyte-Unnamed_6
Caption: Supplementary data 5
Genes (12): TNNI3, CIMAP1A, ENSA, CCDC60, CNTFR, NAT8, PLPPR2, CFAP263, OVOL1, KLHDC3, GPT, NDUFV1

Column: mmc5.xlsx-Microglia-TABLE_S2B-_MICROGLIA_AND_TR_GLIOMA_COMMON_GENES
Caption: Supplementary data 5
Genes (20): CD209, CXCR3, NFKB2, TEP1, IL7R, PGPEP1, COL6A3, GNA15, AFP, CLEC10A, SBNO2, WASF2, LILRB1, AOAH, CALHM2, TSLP, CCL18, TNFSF14, FAM167B, TNFAIP2

Column: mmc5.xlsx-OPC-TABLE_S2C-_OPC_AND_TR_GLIOMA_COMMON_GENES
Caption: Supplementary data 5
Genes (9): PCOLCE2, BCL6, GAA, EMB, NECTIN4, HRH1, TOR1B, INHBB, ITGAV

Column: mmc5.xlsx-OPC-Unnamed_6
Caption: Supplementary data 5
Genes (11): ACAP3, FLRT3, CAVIN2, NRBP2, ACYP1, KCTD13, MAP4K2, GRIK1, MAGEH1, PDZRN4, DISP3

Column: mmc5.xlsx-NFO-TABLE_S2D-_NFO_AND_TR_GLIOMA_COMMON_GENES
Caption: Supplementary data 5
Genes (14): CREB3L2, CAPN6, MAP3K8, OSBPL3, BIRC3, GJB2, GGACT, TMEM164, FNDC1, ITGB7, HACD4, EPHA3, PCK2, ZFP36L1

Column: mmc5.xlsx-NFO-Unnamed_6
Caption: Supplementary data 5
Genes (23): CHCHD6, RPRM, DACT2, PSD2, KCNK2, ICA1L, PCDHA11, SYT17, ANKRD39, REEP2, TMEM132A, MAGEE2, SHISA4, P4HTM, COL9A2, PKIA, CCDC13, CROCC, MVK, MYO16, ATP6V0E2, RET, SHISA6

Column: mmc5.xlsx-MO-TABLE_S2E-_MO_AND_TR_GLIOMA_COMMON_GENES
Caption: Supplementary data 5
Genes (20): FCHO2, ATP7A, DENND6A, HPS3, MGAT2, ERAP1, BACH1, FBXO22, EIF5B, MSRB3, ZCCHC7, HSPA5, PKN2, CRLF3, PTBP3, MFAP3, PYGO1, TMOD3, UGGT2, QSER1

Column: mmc5.xlsx-MO-Unnamed_6
Caption: Supplementary data 5
Genes (6): VWC2, NINL, GRID2IP, SUCLA2, ABI2, ARVCF

Column: mmc5.xlsx-OPC_NFO-TABLE_S2F-_OPC_NFO_AND_TR_GLIOMA_COMMON_GENES
Caption: Supplementary data 5
Genes (9): THBD, ABCC6, CAST, SLFN5, PLEKHG1, NPNT, ACTN1, RASSF9, BCAT1

Column: mmc5.xlsx-OPC_NFO-Unnamed_6
Caption: Supplementary data 5
Genes (21): ANKRD13B, CFAP65, COL11A2, CHCHD10, SOX1, ZDHHC14, LSR, ARHGAP33, GPR17, HCN3, TMEM132B, CHST5, USHBP1, RGS5, HRK, RAC3, CSDC2, ART3, SLC35F4, SLCO1C1, PCDHA3

Column: mmc5.xlsx-OPC_MO-Unnamed_6
Caption: Supplementary data 5
Genes (6): GRIK4, COL9A1, TMEM121, B3GAT2, MTSS2, IL17D

Column: mmc5.xlsx-NFO_MO-TABLE_S2H-_NFO_MO_AND_TR_GLIOMA_COMMON_GENES
Caption: Supplementary data 5
Genes (12): CFLAR, CD274, REEP3, FBXO32, RIGI, NUCB2, PRR5L, PTPN9, CAVIN3, TMBIM1, VOPP1, ITPRIPL2

Column: mmc5.xlsx-NFO_MO-Unnamed_6
Caption: Supplementary data 5
Genes (7): SRPK3, DDAH1, FBRSL1, FGF14, AQP11, ZCCHC18, LHFPL4

Column: mmc5.xlsx-Astro_NFO-Unnamed_6
Caption: Supplementary data 5
Genes (5): ACSS1, PFKM, GLUD1, TTPA, WNT7A

Column: mmc5.xlsx-Micro_NFO-TABLE_S2M-_MICROGLIA_NFO_AND_TR_GLIOMA_COMMON_GENES
Caption: Supplementary data 5
Genes (7): MPEG1, SLC15A4, MRC1, PDLIM4, TBC1D2B, DOCK2, RAB43

Column: mmc8.xlsx-Astrocyte-Unnamed_6
Caption: Supplementary data 8
Genes (13): ZNF823, ZNF700, HOXB2, MEIS1, OSR2, ZNF345, SP6, ZNF878, PLSCR1, ZNF433, CREB3L4, GLIS3, ZNF22

Column: mmc8.xlsx-Microglia-TABLE_S5B-_MICROGLIA_SPECIFIC_TP_TFs
Caption: Supplementary data 8
Genes (13): RELA, SP110, MYC, ZNF691, RELB, IRF1, LBX2, ELF4, BATF3, RUNX1, RUNX3, LTF, BATF

Column: mmc8.xlsx-MO-TABLE_S5D-_MO_SPECIFIC_TP_TFs
Caption: Supplementary data 8
Genes (7): MYSM1, FOXO4, ASH1L, MYPOP, MAFG, MECP2, KLF16

Column: mmc8.xlsx-MO-Unnamed_6
Caption: Supplementary data 8
Genes (8): SOX4, ETV6, DMRTA2, CBX2, FOXS1, ZIK1, MYBL1, TCF7L1

Column: mmc8.xlsx-NFO-TABLE_S5E-_NFO_SPECIFIC_TP_TFs
Caption: Supplementary data 8
Genes (11): CAMTA2, BARX2, THRB, NKX6-2, ESRRG, SATB1, ZFP57, KLF13, POU6F1, ZNF365, ZNF488

Column: mmc8.xlsx-NFO-Unnamed_6
Caption: Supplementary data 8
Genes (12): HEYL, HES1, TCF7, E2F8, PBX3, ELF1, CENPA, PCGF2, RREB1, EN2, ZEB1, ELK3

Column: mmc8.xlsx-OPC_NFO-TABLE_S5F-_OPC_AND_NFO_SPECIFIC_TP_TFs
Caption: Supplementary data 8
Genes (15): EMX2, NEUROD2, EMX1, SCRT1, FEZF2, DEAF1, FOXP1, SOX7, YBX2, FBXL19, SP9, ARX, TBR1, BHLHE22, HIVEP2

Column: mmc8.xlsx-OPC_NFO-Unnamed_6
Caption: Supplementary data 8
Genes (11): ETS1, BCL6B, FOXJ1, EBF1, FOXM1, E2F7, CEBPD, LEF1, NFE2L2, MECOM, ZIC1

Column: mmc8.xlsx-NFO_MO-TABLE_S5H-_NFO_AND_MO_SPECIFIC_TP_TFs
Caption: Supplementary data 8
Genes (7): EGR4, SGSM2, MEF2A, TCF20, CSRNP3, ARNT2, FOXP2

Column: mmc8.xlsx-NFO_MO-Unnamed_6
Caption: Supplementary data 8
Genes (6): TEAD3, MSX1, SOX11, E2F1, HLX, ASCL1

Column: mmc8.xlsx-OPC_NFO_MO-TABLE_S5Q-_OPC_NFO_AND_MO_SPECIFIC_TP_TFs
Caption: Supplementary data 8
Genes (8): PRDM8, CAMTA1, FOXQ1, ST18, DLX1, MEF2C, LHX6, NEUROD6
